Gene lists read by software from the paper's tables and supplementary files (Rummagene). Names were converted to human gene symbols, whatever the organism studied; row order is not kept.

Genes (5): MGP, PRB3, STATH, PODXL2, MED28
Column: ijerph-18-02812.nxml--Unnamed_8
Caption: studies included a warm-up stage and 34% of the studies included a cool-down stage (**Table 3**)  Characteristics of the interventionsSTRNTIEGEG1EG2EG3G2G1G

Paper: PMC8000929
